Paper: PMC6543061
Gene lists read by software from the paper's tables and supplementary files (Rummagene). Names were converted to human gene symbols, whatever the organism studied; row order is not kept.

Column: jkms-34-e161-s001.xls-jkms-34-e161-s001-Supplementary_Table_1_Two_hundred_four_inherited_retinal_diseases_related_genes_selected_for_targeted_sequencing
Caption: IRD.13 These genes were selected from RetNet (https://sph.uth.edu/retnet/) and NEIBank (https://neibank.nei.nih.gov/index.shtml), and RetinaCentral (http://neibank.nei.nih.gov/cgi-bin/eyeDiseaseGenes.cgi) (**Supplementary Table 1**)  Supplementary Table 1Two hundred four inherited retinal diseases related genes selected for targeted sequencing
Genes (203): ABCA4, ABCC6, ADAM9, ADGRV1, AHI1, AIPL1, ALDH1A1, ALDH1A2, ALMS1, AOC2, ARL6, ARR3, ATXN7, BBS1, BBS10, BBS12, BBS2, BBS4, BBS5, BBS7, BBS9, BCO1, BEST1, C1QTNF5, CA4, CABP4, CACNA1F, CACNA2D4, CC2D2A, CDH23, CDH3, CDHR1, CEP290, CERKL, CFH, CHM, CLN3, CLRN1, CLUL1, CNGA1, CNGA3, CNGB1, CNGB3, CNNM4, COL11A1, COL2A1, COL9A1, CRABP1, CRABP2, CRB1, CRX, CYP4V2, DHDDS, DMD, EFEMP1, ELOVL4, EYS, FAM161A, FBLN5, FLVCR1, FSCN2, FZD4, GNAT1, GNAT2, GNGT1, GNGT2, GRK1, GRK7, GRM6, GUCA1A, GUCA1B, GUCA1C, GUCY2D, GUCY2F, HMCN1, IDH3B, IMPDH1, IMPG2, INPP5E, INVS, IQCB1, JAG1, KCNJ13, KCNV2, KLHL7, LCA5, LRAT, LRIT1, LRP5, MERTK, MFRP, MKKS, MKS1, MPP4, MTTP, MYO7A, NCALD, NDP, NPHP1, NPHP3, NPHP4, NPVF, NR2E3, NRL, NYX, OAT, OFD1, OPA1, OPA3, OPN1LW, OPN1MW, OPN1SW, OPTC, OTX2, PANK2, PAX2, PCDH15, PDC, PDE6A, PDE6B, PDE6C, PDE6D, PDE6G, PDE6H, PDZD7, PEX1, PEX2, PEX7, PGK1, PHYH, PITPNM3, PRCD, PROM1, PRPF3, PRPF31, PRPF6, PRPF8, PRPH2, RARA, RARB, RARG, RAX, RAX2, RB1, RBP1, RBP3, RBP4, RCVRN, RD3, RDH10, RDH12, RDH5, RDH8, RGR, RGS11, RGS16, RGS9, RGS9BP, RHO, RIMS1, RLBP1, ROM1, RP1, RP1L1, RP2, RP9, RPE65, RPGR, RPGRIP1, RPGRIP1L, RS1, SAG, SDCCAG8, SEMA4A, SLC1A7, SLC24A1, SLC25A18, SLC25A22, SNRNP200, SPATA7, TEAD1, TFPT, TIMM8A, TIMP3, TLR4, TMEM126A, TOPORS, TREX1, TRIM32, TRPM1, TSPAN12, TTC8, TTPA, TULP1, UNC119, USH1C, USH1G, USH2A, VCAN, VSX1, WFS1, WHRN, ZNF513
